Gene lists read by software from the paper's tables and supplementary files (Rummagene). Names were converted to human gene symbols, whatever the organism studied; row order is not kept.

Genes (2231): A1BG, A2M, AAK1, AAMDC, AARS1, AASDHPPT, AASS, ABAT, ABCA8, ABCB6, ABCB7, ABCD3, ABCE1, ABCF2, ABCF3, ABHD10, ABHD12, ABHD14B, ABHD16A, ABI1, ABI3BP, ABLIM1, ABLIM3, ACAA1, ACAA2, ACAD10, ACADS, ACADSB, ACADVL, ACAT1, ACAT2, ACBD5, ACLY, ACO1, ACO2, ACOT1, ACOT11, ACOT13, ACOT9, ACP1, ACSF2, ACSL1, ACSL3, ACSS1, ACSS3, ACTA1, ACTBL2, ACTG2, ACTN1, ACTN2, ACTN4, ACTR1A, ACTR2, ACTR3, ACY1, ACYP2, ADA, ADD1, ADD3, ADGRE5, ADH1B, ADH5, ADHFE1, ADI1, ADIPOQ, ADK, ADPRHL1, ADPRS, ADSL, ADSS1, AFG1L, AFG3L2, AFM, AGK, AGL, AGPS, AGRN, AHCY, AHNAK, AHSG, AIFM1, AIMP1, AIMP2, AIP, AK1, AK2, AK3, AK4, AKAP1, AKAP12, AKAP13, AKAP19, AKR1A1, AKR1B1, AKR1B10, AKR1C3, AKR7A2, AKT1, ALAD, ALB, ALDH1A1, ALDH1B1, ALDH2, ALDH3A2, ALDH4A1, ALDH5A1, ALDH6A1, ALDH9A1, ALDOA, ALDOC, ALPL, AMBP, ANK1, ANK2, ANK3, ANKRD1, ANKRD13A, ANKRD17, ANKRD2, ANP32A, ANP32B, ANP32E, ANXA1, ANXA11, ANXA2, ANXA3, ANXA4, ANXA5, AOC3, AP2A1, AP2A2, AP2B1, AP2M1, AP4S1, APCS, APEH, APMAP, APOA1, APOA4, APOB, APOBEC2, APOC3, APOE, APOH, APOM, APOO, APOOL, APP, APPL1, APRT, ARCN1, ARF1, ARF4, ARF6, ARHGAP1, ARHGAP17, ARHGDIA, ARHGDIB, ARHGEF6, ARHGEF7, ARIH2, ARL3, ARMC1, ARMCX2, ARPC1B, ARPC2, ARPC3, ARPC4, ARPC5, ARPP19, AS3MT, ASAH1, ASPN, ASS1, ATAD1, ATAD3A, ATE1, ATG3, ATIC, ATL3, ATOX1, ATP1A1, ATP1A3, ATP1B3, ATP2A2, ATP2B4, ATP5F1A, ATP5F1B, ATP5F1C, ATP5F1D, ATP5F1E, ATP5IF1, ATP5MF, ATP5MG, ATP5MJ, ATP5PB, ATP5PD, ATP5PF, ATP5PO, ATP6AP1, ATP6V0A1, ATP6V1B2, ATP6V1G1, ATP6V1H, ATPAF1, AUH, AZGP1, B2M, B3GLCT, BABAM1, BAD, BAG2, BAG3, BANF1, BAX, BCAM, BCAP29, BCAP31, BCAT2, BCKDHA, BCKDHB, BCKDK, BCL2L13, BCS1L, BDH1, BGN, BID, BKGD, BLVRA, BLVRB, BOLA1, BOLA2, BOLA3, BPGM, BPHL, BPNT1, BRK1, BSG, BST2, BTAF1, BTF3, BZW1, BZW2, C10orf71, C12orf57, C16orf96, C19orf25, C1QBP, C1RL, C1S, C3, C5, C6, C6orf136, C6orf89, C8A, C8orf82, C9, CA1, CA2, CA3, CAB39, CACNA2D1, CACYBP, CALD1, CALML3, CALR, CALU, CAMK2B, CAMK2D, CAND1, CANX, CAP1, CAPN1, CAPNS1, CAPRIN1, CAPZA1, CAPZA2, CAPZB, CARD19, CARHSP1, CARS2, CASQ2, CAST, CAT, CAV2, CAV3, CAVIN1, CAVIN2, CAVIN3, CAVIN4, CBR1, CBR4, CBX3, CC2D1A, CCAR2, CCDC124, CCDC141, CCDC51, CCDC90B, CCT2, CCT3, CCT4, CCT5, CCT6A, CCT7, CCT8, CD163, CD2AP, CD34, CD44, CD47, CD55, CD59, CD63, CD81, CD9, CD99, CDC34, CDC37, CDC42, CDC5L, CDH13, CDH2, CDH5, CDIPT, CDK5RAP2, CDK5RAP3, CDKN2C, CDV3, CES1, CES2, CFH, CFI, CFL1, CFL2, CHCHD3, CHCHD4, CHCHD6, CHCHD7, CHID1, CHMP2B, CHMP3, CHMP4A, CHMP4B, CHMP5, CHP1, CIAO3, CIAPIN1, CIRBP, CISD1, CISD2, CKAP5, CKB, CKM, CKMT2, CLASP1, CLEC3B, CLGN, CLIC1, CLIC4, CLIC5, CLINT1, CLIP1, CLNS1A, CLPX, CLTA, CLTB, CLTC, CLU, CLUH, CMA1, CMAS, CMBL, CMC1, CMC2, CMC4, CMPK1, CNDP2, CNN1, CNN2, CNN3, CNOT1, CNOT12, CNPY2, CNPY4, CNRIP1, COA3, COA6, COASY, COL14A1, COL15A1, COL18A1, COL1A1, COL1A2, COL4A1, COL4A2, COL5A3, COL6A1, COL6A2, COL6A3, COLGALT1, COMMD5, COMMD8, COMT, COMTD1, COPA, COPB1, COPB2, COPG1, COPS2, COPS3, COPS4, COPS5, COPS7A, COPS8, COQ10A, COQ3, COQ5, COQ6, COQ7, COQ8A, COQ9, CORO1A, CORO1B, CORO1C, CORO6, COX20, COX4I1, COX5A, COX5B, COX6A1, COX6A2, COX6B1, COX6C, COX7A1, COX7A2L, COX7B, COX7C, COX8A, COXFA4, CP, CPA3, CPNE1, CPQ, CPT2, CPVL, CRELD1, CRIP1, CRIP2, CRK, CRKL, CRP, CRYAB, CRYL1, CRYM, CRYZ, CS, CSDC2, CSDE1, CSE1L, CSK, CSNK1A1, CSNK2B, CSRP1, CSRP3, CSTB, CTBP1, CTNNA1, CTNNA3, CTNNB1, CTNND1, CTSA, CTSG, CTSL, CTSZ, CTTN, CUL1, CUL2, CUL3, CUL5, CUTA, CXADR, CYB5B, CYB5R3, CYC1, CYCS, CYFIP1, CYGB, CYP2U1, CYRIB, CZIB, DAD1, DAG1, DAP3, DARS1, DARS2, DBI, DBN1, DBNL, DBT, DCLK1, DCN, DCPH1, DCPS, DCTN1, DCTN2, DCTN3, DCTN4, DCTPP1, DCXR, DDAH1, DDAH2, DDB1, DDOST, DDRGK1, DDT, DDX1, DDX17, DDX39B, DDX3X, DDX5, DDX6, DECR1, DEK, DENR, DES, DFFA, DGLUCY, DHODH, DHRS11, DHRS4, DHRS7B, DHX15, DHX9, DLAT, DLST, DMAC2L, DMD, DNAAF5, DNAJA1, DNAJA3, DNAJB2, DNAJB6, DNAJC11, DNAJC7, DNAJC8, DNLZ, DNM2, DNM3, DNPEP, DNPH1, DOCK7, DOHH, DOP1B, DPM3, DPP3, DPP7, DPT, DPYSL2, DPYSL3, DPYSL5, DRAP1, DSC2, DSG2, DSP, DST, DSTN, DTNA, DUSP3, DUT, DYNC1H1, DYNC1I2, DYNC1LI1, DYNLL1, DYNLRB1, DYNLT1, DYSF, ECH1, ECHDC1, ECHDC3, ECHS1, ECI1, ECI2, ECM1, ECPAS, ECSIT, EDF1, EEA1, EEF1A1, EEF1A2, EEF1B2, EEF1D, EEF1G, EEF2, EEFSEC, EFHD1, EFHD2, EHD1, EHD3, EHD4, EIF2AK2, EIF2S1, EIF2S2, EIF2S3, EIF3A, EIF3B, EIF3C, EIF3E, EIF3F, EIF3G, EIF3I, EIF3J, EIF3K, EIF3L, EIF4E, EIF4G1, EIF4G2, EIF4H, EIF5A, EIF5B, ELAVL1, ELOB, ELOC, EMC1, EMC10, EMC2, EMC7, EMCN, EMD, EMILIN1, EMILIN2, EMILIN3, EML2, ENDOG, ENG, ENO1, ENO2, ENO3, ENOPH1, ENPP4, ENSA, ENY2, EPB41L2, EPDR1, EPHX1, EPHX2, EPM2AIP1, EPN1, EPRS1, EPS15, EPS15L1, ERAP1, ERC2, ERGIC1, ERH, ERLIN2, ERMP1, ERP29, ERP44, ESD, ESYT1, ESYT2, ETFA, ETFB, ETFDH, ETFRF1, ETHE1, EWSR1, EXOC4, EXOC5, EXOC6B, EXOC7, EXOC8, EXOG, EZR, F11R, F2, F9, FABP3, FABP5, FAH, FAHD2A, FAM114A1, FAM114A2, FAM120A, FAM162A, FAM3C, FARSA, FARSB, FASN, FBLIM1, FBLN1, FBLN2, FBLN5, FBN1, FCGRT, FDX1, FDX2, FDXR, FECH, FERMT2, FGA, FGB, FGF1, FGG, FH, FHIT, FHL1, FHL2, FILIP1, FIS1, FITM2, FKBP1A, FKBP2, FKBP3, FKBP9, FLG2, FLII, FLNA, FLNB, FLOT1, FLOT2, FMC1, FMOD, FN1, FN3KRP, FNTA, FSCN1, FTH1, FTL, FUBP1, FUNDC2, FUS, FXN, FXR1, FXYD1, G3BP1, G3BP2, G6PD, GAA, GABPA, GALK1, GALM, GALNS, GALT, GAMT, GANAB, GAPDH, GARS1, GBF1, GC, GCLC, GCN1, GCSH, GDI2, GDPGP1, GET3, GFER, GFM1, GGCT, GGPS1, GGT5, GHITM, GIMAP1, GIMAP4, GLG1, GLO1, GLOD4, GLRX, GLRX3, GLRX5, GLS, GLYCTK, GM2A, GMFB, GMPPA, GMPPB, GNA13, GNAI2, GNG12, GNG7, GNL1, GNPDA1, GNS, GOLGA4, GORASP2, GOT1, GOT2, GPC1, GPD2, GPI, GPNMB, GPS1, GPT, GPX1, GPX3, GPX4, GRHPR, GRPEL1, GSK3B, GSN, GSPT1, GSTK1, GSTM2, GSTO1, GSTP1, GYG1, GYS1, H1-0, H1-10, H1-4, H2AC18, H2AZ2, H2BC26, H2BC4, H4C1, HABP4, HACD1, HADH, HADHA, HADHB, HAGH, HARS1, HAX1, HBA1, HBB, HBD, HCCS, HCLS1, HDDC2, HDGF, HDGFL2, HDGFL3, HDHD2, HDHD5, HDLBP, HEBP1, HEBP2, HEMK2, HERC4, HEXA, HEXB, HGS, HHATL, HIBADH, HIBCH, HIKESHI, HINT1, HINT2, HINT3, HK1, HLA-A, HLA-B, HLA-DRA, HMBS, HMGB1, HMGB2, HMGCL, HMGN2, HMOX2, HNRNPA0, HNRNPA1, HNRNPA2B1, HNRNPA3, HNRNPAB, HNRNPC, HNRNPD, HNRNPDL, HNRNPF, HNRNPH1, HNRNPH2, HNRNPH3, HNRNPK, HNRNPL, HNRNPM, HNRNPR, HNRNPU, HOOK3, HP, HP1BP3, HPRT1, HPX, HRC, HRG, HSBP1, HSCB, HSD17B10, HSD17B12, HSD17B4, HSD17B8, HSDL1, HSDL2, HSP90AA1, HSP90AB1, HSP90B1, HSPA12A, HSPA12B, HSPA1A, HSPA2, HSPA4, HSPA5, HSPA6, HSPA8, HSPA9, HSPB1, HSPB2, HSPB3, HSPB6, HSPB7, HSPB8, HSPBP1, HSPD1, HSPE1, HSPG2, HSPH1, HTRA2, HUWE1, HYPK, IAH1, IARS1, IARS2, IBA57, ICAM1, IDE, IDH1, IDH2, IDH3A, IDH3B, IDH3G, IER3IP1, IFFO1, IFITM3, IFT54, IGF2R, IGFBP7, ILF2, ILF3, ILK, IMMT, IMPA1, IMPDH2, INPP1, INPP4B, IPO5, IPO7, IQGAP1, IRGQ, ISCA1, ISCA2, ISCU, ISOC1, ISOC2, ISYNA1, ITGA5, ITGA6, ITGA7, ITGAV, ITGB1, ITGB5, ITIH1, ITIH2, ITIH4, ITPA, JPH2, JPT2, JUP, KANK2, KANK3, KARS1, KGD4, KHDRBS1, KHSRP, KIAA1549L, KIF5B, KIF5C, KLC1, KLC4, KLHL31, KLHL41, KMT2A, KNG1, KPNA3, KPNA4, KPNB1, KRT1, KRT10, KRT14, KRT16, KRT2, KRT5, KRT9, KTN1, KYAT3, L2HGDH, LACTB, LACTB2, LAMA2, LAMA4, LAMA5, LAMB1, LAMB2, LAMC1, LAMP1, LAMP2, LAMTOR1, LAMTOR3, LAMTOR5, LAP3, LARS1, LARS2, LASP1, LBH, LBP, LCLAT1, LCMT1, LCP1, LDAF1, LDB3, LDHA, LDHB, LDHD, LETM1, LGALS3, LGALS3BP, LGALS8, LGALSL, LIMD1, LIMS1, LMAN1, LMAN2, LMCD1, LMNA, LMNB1, LMO7, LPL, LPP, LRG1, LRP1, LRPAP1, LRPPRC, LRRC14B, LRRC20, LRRC39, LRRC40, LRRC47, LRRC59, LRRFIP1, LRRFIP2, LRSAM1, LSM1, LSM3, LSM8, LTA4H, LTBP1, LTBP2, LTBP4, LUC7L3, LUM, LYPLA1, LYPLA2, LYPLAL1, LYRM4, LYRM7, LZIC, MACROD1, MACROH2A1, MAIP1, MAN2B1, MAN2C1, MANF, MAOB, MAP1B, MAP1S, MAP2K1, MAP2K2, MAP2K4, MAP3K20, MAP4, MAP7D1, MAPDA, MAPK1, MAPK14, MAPK3, MAPKAPK3, MAPRE2, MAPT, MARCKS, MAT2A, MAT2B, MATR3, MAVS, MB, MCAM, MCCC1, MCCC2, MCEE, MCRIP1, MDH1, MDH2, ME1, ME2, ME3, MEAK7, MECR, MFAP4, MFF, MFGE8, MFN1, MFN2, MGLL, MGST3, MIA3, MICOS13, MIEN1, MIMS1, MIPEP, MIX23, MLEC, MLF2, MLIP, MMRN2, MMUT, MOB1B, MOCS1, MOCS2, MOGS, MPC1, MPDU1, MPI, MPST, MRC2, MRPL1, MRPL13, MRPL14, MRPL15, MRPL17, MRPL19, MRPL21, MRPL28, MRPL34, MRPL38, MRPL39, MRPL4, MRPL40, MRPL43, MRPL44, MRPL46, MRPL47, MRPL49, MRPL50, MRPL53, MRPL55, MRPL58, MRPL9, MRPS10, MRPS11, MRPS14, MRPS16, MRPS18B, MRPS21, MRPS22, MRPS23, MRPS25, MRPS26, MRPS27, MRPS30, MRPS31, MRPS33, MRPS34, MRPS35, MRPS5, MRPS6, MRPS7, MRPS9, MRRF, MSI2, MSN, MSRA, MSRB2, MSRB3, MT-ATP6, MT-ATP8, MT-CO1, MT-CO2, MT-CO3, MT-CYB, MT-ND1, MT-ND2, MT-ND4, MT-ND5, MTAP, MTARC2, MTCH1, MTCH2, MTDH, MTFR1L, MTHFD1, MTHFD2L, MTIF2, MTIF3, MTOR, MTPN, MTR, MTRF1L, MTUS2, MTX1, MTX2, MVP, MXRA7, MYADM, MYBPC3, MYCBP, MYDGF, MYG1, MYH1, MYH10, MYH11, MYH13, MYH14, MYH15, MYH2, MYH3, MYH4, MYH6, MYH7, MYH9, MYL2, MYL3, MYL4, MYL5, MYL6, MYL6B, MYL9, MYLK, MYO18A, MYO18B, MYO1C, MYOM1, MYOM2, MYOM3, MYOZ2, NAA25, NACA, NAMPT, NANS, NAP1L1, NAP1L4, NAPA, NAPG, NAPRT, NASP, NAXD, NAXE, NCAM1, NCEH1, NCKAP1, NCSTN, NDE1, NDRG1, NDRG2, NDRG4, NDUFA1, NDUFA10, NDUFA11, NDUFA12, NDUFA13, NDUFA2, NDUFA3, NDUFA5, NDUFA6, NDUFA7, NDUFA8, NDUFA9, NDUFAB1, NDUFAF1, NDUFAF2, NDUFAF3, NDUFAF4, NDUFAF5, NDUFAF6, NDUFAF7, NDUFB1, NDUFB10, NDUFB11, NDUFB3, NDUFB4, NDUFB5, NDUFB6, NDUFB7, NDUFB8, NDUFB9, NDUFC1, NDUFC2, NDUFS1, NDUFS2, NDUFS3, NDUFS4, NDUFS5, NDUFS6, NDUFS7, NDUFS8, NDUFV1, NDUFV2, NDUFV3, NEBL, NEDD8, NEFL, NEK7, NEK9, NELFA, NELFB, NENF, NES, NEXN, NFS1, NFU1, NHERF1, NHERF2, NHLRC2, NIBAN1, NIBAN2, NID1, NID2, NIF3L1, NIPSNAP1, NIPSNAP2, NIPSNAP3A, NIPSNAP3B, NISCH, NIT1, NIT2, NLN, NLRX1, NME1, NME3, NMNAT3, NMT1, NNT, NOL3, NONO, NPEPL1, NPEPPS, NPLOC4, NPM1, NPTN, NRAP, NRBP1, NRP1, NSFL1C, NT5C, NT5C2, NT5C3A, NT5DC1, NTMT1, NTPCR, NUBP1, NUBP2, NUCB1, NUCB2, NUCLEOLIN, NUDC, NUDT16, NUDT19, NUDT21, NUDT4, NUDT6, NUDT8, NUDT9, NUMA1, NUP43, NUTF2, OBSCN, OCIAD1, OGA, OGDH, OGN, OLA1, OPA1, OPLAH, OPTN, ORM1, ORM2, OSBPL1A, OSBPL8, OSBPL9, OSTF1, OTUB1, OXSM, OXSR1, P4HB, PA2G4, PABPC4, PACS1, PACS2, PACSIN2, PAFAH1B2, PAFAH1B3, PAICS, PAIP1, PALM, PALM2AKAP2, PALMD, PARK7, PARP1, PARS2, PARVA, PARVB, PBDC1, PBXIP1, PCBD1, PCBD2, PCBP1, PCBP2, PCCA, PCCB, PCDH1, PCMT1, PCNP, PCYT1A, PCYT2, PDAP1, PDCD5, PDCD6IP, PDCL3, PDE12, PDE1C, PDHA1, PDHB, PDHX, PDIA3, PDIA4, PDIA6, PDK1, PDK2, PDK4, PDLIM1, PDLIM3, PDLIM5, PDLIM7, PDP1, PDPR, PDXK, PDXP, PEA15, PEBP1, PECAM1, PEF1, PEPD, PERM1, PEX14, PEX19, PFDN1, PFDN2, PFDN4, PFDN5, PFDN6, PFKFB2, PFKL, PFKM, PFN1, PFN2, PGAM1, PGAM2, PGD, PGK1, PGK2, PGLS, PGM1, PGM2, PGM3, PGM5, PGP, PGRMC1, PGRMC2, PHB1, PHB2, PHGDH, PHKA2, PHLDB2, PHPT1, PHYKPL, PI4K2A, PIN1, PIN4, PIP4K2A, PITHD1, PITPNA, PITPNB, PITRM1, PKIA, PKLR, PKM, PKN1, PKP2, PLBD2, PLCL1, PLCXD3, PLEC, PLG, PLIN3, PLIN4, PLPBP, PLS3, PLXDC1, PLXDC2, PMPCB, PMVK, PNKD, PNPO, PNPT1, PODXL, POF1B, PON1, POPDC1, POPDC2, POR, POSTN, POU2F1, PPA1, PPA2, PPCS, PPIA, PPIB, PPIC, PPIF, PPIL1, PPM1F, PPM1G, PPME1, PPP1CA, PPP1CB, PPP1R12A, PPP1R12B, PPP1R12C, PPP1R13L, PPP1R14B, PPP1R14C, PPP1R1A, PPP1R1C, PPP1R2, PPP1R7, PPP2R2A, PPP2R5A, PPP2R5D, PPP2R5E, PPP4R1, PPP5C, PPP6R3, PPT1, PPTC7, PRDM10, PRDX1, PRDX2, PRDX3, PRDX4, PRDX5, PRDX6, PRELP, PREP, PREPL, PRKAA1, PRKAB2, PRKACA, PRKACB, PRKAG1, PRKAR2A, PRKCSH, PRKDC, PRMT1, PRNP, PROB1, PRPF31, PRPS1, PRPSAP1, PRUNE1, PRXL2A, PSAP, PSIP1, PSMA2, PSMA3, PSMA4, PSMA5, PSMA6, PSMA7, PSMB1, PSMB10, PSMB2, PSMB4, PSMB5, PSMB6, PSMB7, PSMC1, PSMC2, PSMC3, PSMC5, PSMC6, PSMD1, PSMD10, PSMD11, PSMD13, PSMD14, PSMD2, PSMD3, PSMD5, PSMD6, PSMD7, PSMD8, PSMD9, PSME1, PSME2, PTBP1, PTCD3, PTER, PTGDS, PTGES2, PTGFRN, PTGR1, PTGR2, PTK2, PTMA, PTMS, PTPA, PTPN11, PTRH2, PTRHD1, PUDP, PURA, PVR, PXDN, PXN, PYCARD, PYGB, PYGM, PYM1, QARS1, QDPR, RAB11B, RAB11FIP5, RAB18, RAB1B, RAB2A, RAB3GAP1, RAB5B, RAB5C, RAB6A, RAB9A, RAB9B, RABEP1, RABGAP1L, RABGGTA, RABGGTB, RAC1, RACK1, RAD23A, RAD23B, RALA, RALB, RAN, RANBP1, RAP1A, RAP1B, RARS1, RASIP1, RBM14, RBM3, RBM8A, RBMX, RBP1, RBPMS, RCN1, RCSD1, RDH13, RDH14, RDX, REEP5, RELCH, REPS1, REXO2, RHOT1, RIC8A, RIDA, RILP, RLF, RMDN1, RMND1, RNASEH2A, RNH1, RNPEP, RO60, ROCK2, RPAP3, RPL10A, RPL11, RPL12, RPL13, RPL13A, RPL14, RPL15, RPL17, RPL18, RPL18A, RPL19, RPL21, RPL22, RPL23, RPL24, RPL26, RPL27, RPL27A, RPL29, RPL31, RPL34, RPL35, RPL35A, RPL4, RPL5, RPL6, RPL7, RPL7A, RPL8, RPL9, RPLP0, RPLP1, RPLP2, RPN1, RPRD1B, RPS10, RPS11, RPS12, RPS13, RPS14, RPS15, RPS15A, RPS16, RPS18, RPS2, RPS20, RPS21, RPS23, RPS24, RPS25, RPS26, RPS27A, RPS28, RPS3, RPS3A, RPS4X, RPS5, RPS6, RPS6KA3, RPS7, RPS8, RPS9, RPSA, RRAD, RRAS, RRBP1, RRP9, RSU1, RTCA, RTN3, RTN4, RTRAF, RYR2, S100A1, S100A10, S100A11, S100A13, S100A16, S100A4, S100A6, S100A8, S100A9, S100B, SAA1, SACM1L, SAE1, SAFB, SAMD9L, SAMHD1, SAMM50, SAP18, SAR1A, SAR1B, SARNP, SARS2, SBDS, SCAMP3, SCARB2, SCLY, SCO1, SCOC, SCP2, SCRN1, SCRN2, SCRN3, SDC2, SDHA, SDHAF2, SDHB, SDHC, SDR39U1, SEC11A, SEC22B, SEC23A, SEC23IP, SEC24B, SEC62, SELENBP1, SELENOW, SEPHS1, SEPTIN10, SEPTIN11, SEPTIN2, SEPTIN7, SEPTIN8, SEPTIN9, SERBP1, SERPINA1, SERPINA3, SERPINA4, SERPINA6, SERPINA7, SERPINB1, SERPINB8, SERPINB9, SERPINC1, SERPIND1, SERPINF1, SERPINF2, SERPING1, SERPINH1, SET, SETD7, SF1, SF3A1, SF3A3, SF3B1, SF3B2, SFPQ, SFXN1, SFXN4, SGCA, SGCD, SGCG, SGTA, SH3BGR, SH3BGRL, SH3BGRL3, SH3GLB1, SH3KBP1, SHMT2, SIAE, SIRT3, SIRT5, SKP1, SLC16A1, SLC16A7, SLC1A3, SLC25A1, SLC25A10, SLC25A11, SLC25A12, SLC25A20, SLC25A25, SLC25A3, SLC25A4, SLC25A46, SLC25A5, SLC25A51, SLC27A1, SLC35A4, SLC39A14, SLC3A2, SLC44A2, SLC4A1, SLC4A3, SLC8A1, SLC9A6, SLIRP, SLK, SMAD2, SMIM20, SMPX, SMS, SMU1, SMYD1, SMYD5, SNAP23, SNAP29, SNCA, SNCG, SND1, SNF8, SNRNP200, SNRNP70, SNRPA, SNRPA1, SNRPD3, SNRPE, SNTA1, SNTB2, SNU13, SNX1, SNX12, SNX2, SNX21, SNX3, SOD1, SOD2, SOD3, SORBS2, SP100, SPAG7, SPAG9, SPARC, SPARCL1, SPATA20, SPEG, SPG7, SPHKAP, SPON1, SPRYD4, SPTAN1, SPTB, SPTBN1, SQOR, SQSTM1, SRI, SRL, SRM, SRP14, SRP54, SRRT, SRSF1, SRSF2, SRSF3, SRSF9, SSB, SSBP1, SSR1, SSR4, ST13, STAM, STAT1, STAT3, STAT6, STBD1, STIM1, STIP1, STK38L, STMN1, STOM, STOML2, STRAP, STRN, STT3A, STUB1, STX12, STX16, STX4, STX7, STX8, STXBP3, SUB1, SUCLA2, SUCLG1, SUCLG2, SULT1A1, SULT1A3, SUMF2, SUMO1, SUMO2, SUN1, SUN2, SUOX, SUPV3L1, SYNCRIP, SYNE1, SYNGR2, SYNM, SYNPO2, SYNPO2L, SYPL1, TACC2, TAF15, TAGLN, TAGLN2, TALDO1, TANGO2, TARDBP, TARS1, TATDN1, TBC1D13, TBC1D17, TBC1D4, TBCA, TBCB, TBCD, TBCE, TCOF1, TCP1, TECR, TES, TESC, TF, TFAM, TFG, TFRC, TGFB1I1, TGFBI, TGM2, THAP4, THBS1, THBS4, THOP1, THTPA, THYN1, TICAM2, TIMCC, TIMM10, TIMM13, TIMM21, TIMM29, TIMM44, TIMM50, TIMM8A, TIMM8B, TIMM9, TIMMDC1, TIPRL, TJP1, TKFC, TKT, TLN1, TLN2, TMED1, TMED10, TMED9, TMEM109, TMEM11, TMEM120A, TMEM126A, TMEM143, TMEM205, TMEM245, TMEM256, TMEM41B, TMEM43, TMLHE, TMOD1, TMOD3, TMPO, TMSB10, TMSB4X, TMX1, TMX3, TNNC1, TNNI3, TNNT2, TNPO1, TNPO2, TNS2, TNXB, TOLLIP, TOM1, TOM1L2, TOMM20, TOMM5, TOMM70, TOP2B, TOR1AIP1, TP53I3, TPD52, TPD52L2, TPI1, TPM1, TPM2, TPM3, TPM4, TPP1, TPP2, TPPP, TPPP3, TPR, TPSAB1, TPT1, TRA2B, TRAP1, TRAPPC3, TRIAP1, TRIM25, TRIM28, TRIM54, TRIP10, TRMT10C, TRMT112, TSC22D1, TSG101, TSLIG3A, TSN, TSSC4, TST, TTC1, TTN, TTR, TUBA1C, TUBA8, TUBB, TUBB2B, TUBB3, TUBB4B, TUBB6, TUBGCP2, TUFM, TWF2, TXLNB, TXN, TXN2, TXNDC12, TXNDC17, TXNDC5, TXNL1, TXNRD2, TYMP, UBA1, UBA5, UBAC1, UBE2A, UBE2B, UBE2D1, UBE2H, UBE2K, UBE2L3, UBE2M, UBE2N, UBE2O, UBE2R2, UBE2V1, UBE2V2, UBE2Z, UBE3A, UBL4A, UBL5, UBQLN1, UBR4, UCHL3, UCHL5, UEVLD, UFC1, UFM1, UGP2, UNC45B, UPF1, UQCC2, UQCC4, UQCR10, UQCR11, UQCRB, UQCRC1, UQCRC2, UQCRFS1, UQCRH, UQCRQ, URM1, UROD, USO1, USP10, USP14, USP15, USP5, USP7, UTRN, VAMP3, VAPA, VAPB, VARS1, VASP, VAT1, VBP1, VCAN, VCL, VDAC1, VDAC2, VDAC3, VIM, VPS13A, VPS25, VPS26A, VPS26C, VPS29, VPS33B, VPS35, VPS37A, VPS4A, VSIG4, VTA1, VTI1B, VTN, VWA1, VWF, WARS1, WASF2, WASHC5, WBP2, WDR1, WDR13, WDR37, WFS1, XIRP1, XIRP2, XPNPEP1, XPO1, XRCC5, XRCC6, YAP1, YARS2, YBX3, YKT6, YWHAB, YWHAE, YWHAH, YWHAQ, YWHAZ, ZC3H15, ZMPSTE24, ZNF207, ZPR1, ZYG11B, ZYX
Column: ACEL-24-e70219-s007.xlsx-protein-OLDER; ACEL-24-e70219-s007.xlsx-protein-Unnamed_12

Genes (17): APOE, ARIH2, ARSB, ATP2A2, CTSB, CTSD, CTSZ, EPDR1, GM2A, LYPLAL1, MYH6, PPT1, RPL29, SIAE, SNRNP70, SPRYD4, TPP1
Column: ACEL-24-e70219-s008.xlsx-rna_prot-Unnamed_0

Paper: PMC12610413 (part 3 of 3)
